Paper: PMC9559861
Gene lists read by software from the paper's tables and supplementary files (Rummagene). Names were converted to human gene symbols, whatever the organism studied; row order is not kept.

Column: DataSheet1.docx-0-Genes
Caption: Click here for additional data file
Genes (33): PYCARD GPX4 NOD2 NLRP3 CASP6 CASP8 CASP1 TNF GSDMA NOD1 PRKACA NLRP2 CASP4 CASP9 IL1B IL6 CASP5 GSDME ELANE NLRC4 GSDMD PLCG1 AIM2 NLRP6 GSDMB PJVK IL18 TIRAP SCAF11 NLRP7 GSDMC CASP3 NLRP1
